Source: Rummagene, which extracts columns of genes from supplementary tables. Genes are given as human symbols even where the study used another organism, and not in the table's order.

Genes (17): ALK CDKN2A CDKN2B CSF1R FIP1L1 IFNA1 LEF1 MLLT3 MTAP NOTCH2 PDGFRB PHF6 SLC5A8 STAT5B TLX3 TRG WT1
Column: fonc-10-01184.nxml--1; fonc-10-01184.nxml--Gene
Caption: β = −0.18, p = 0.011 with decreasing risk of CNAs with growing age (**Table 3**)  Variables predictive of CNVs in particular genes in multivariate logistic regression coefficient–β coefficient in logistic regression model with CNVs as the outcome variableALKCDKN2ACDKN2BCSF1RFIP1L1IFNA1LEF1MLLT3MTAPNOTCH2PDGFRBPHF6SLC5A8STAT5BTLX3TRGWT1

Genes (92): ABL1 AGAP2 AHI1 AKT1 ALK ASXL2 BAZ1A BCL11B CCND2 CCND3 CDKN1B CDKN2A CDKN2B CNOT3 CREBBP CSF1R CTCF DDX3X DHX15 DNM2 EPOR ETV6 EZH2 FAT1 FBXW7 FLT3 GATA3 HOXA11 HUWE1 IFNA1 IKZF1 IL7R JAK1 JAK2 JAK3 JAZF1 KDM6A KMT2A KMT2C KMT2D KRAS LEF1 LMO2 LYL1 MED12 MTAP MYB MYCN NOTCH1 NOTCH2 NRAS NTRK3 NUP214 ORAI1 PAK2 PAX5 PBX1 PDGFRB PHF6 PIK3CA PIK3CD PIK3R1 PML PTEN PTPN11 PTPN2 RAG1 RAG2 RB1 RBPJ RELN ROBO1 RPL10 RPL5 RUNX1 SET SETD2 SLC5A8 SMARCA4 SMARCC1 SORBS2 STAT5B STIL SUZ12 TAL1 TCF3 TRG TSPYL2 U2AF1 USP7 USP9X WT1
Column: Table_1.DOCX-0-Gene_symbol
Caption: their role in pathogenesis T-ALL (7, 9, 11, 12). The genes are listed in **Table S1**  Click here for additional data file

Paper: PMC7379740
